Paper: PMC11301078
Source: Rummagene, which extracts columns of genes from supplementary tables. Genes are given as human symbols even where the study used another organism, and not in the table's order.

Column: mmc2.csv--TF; mmc3.csv--TF
Genes (1609): PROX1, LBX1, ZNF789, ZSCAN18, CENPS, FOXA1, GATAD2B, ZNF804A, GATA3, ZNF519, TFAP2B, TBX20, MNX1, SNAI2, CREBZF, ZNF93, SMAD5, ZNF543, ZNF284, GLI2, BPTF, ZNF668, SIX5, POU6F1, ZNF142, TGIF2LY, KLF13, ZNF267, ZNF689, CRX, HIC1, ZNF513, ZNF440, JUNB, DMRTB1, AEBP2, ZNF324B, KDM2A, ZNF562, HOXA3, IRX5, GFI1B, MYPOP, TET1, TCFL5, ZNF287, HEY1, ZNF169, ZNF44, ESRRG, MEF2A, NFATC2, PBX2, ZNF155, ZNF511, CREB3L2, ZFP2, E2F3, ZNF428, BATF2, ERF, E2F7, CDX4, PAX8, NR2C1, ZNF557, PRDM2, BMAL1, FOXG1, TERF1, THAP9, ZNF451, TCF7, L3MBTL4, NR2E1, ZBTB12, TGIF1, ZNF691, NHLH2, ZNF182, CENPA, TRAFD1, MAFA, RORC, MAFB, HOXC4, SOX5, ZSCAN2, OSR2, MKX, SIX3, ZNF496, BAZ2B, ZNF564, CPEB1, ESX1, ZBTB43, TWIST2, HNF4G, TIGD7, ZNF443, ZNF780A, ZHX3, HOXA1, GLI3, NEUROD2, POU3F4, PBX4, FOXI1, RARA, ZNF680, ZBTB1, ZNF473, ZNF490, NR1H3, GTF2IRD2B, ZNF804B, ZNF783, ZNF71, ZNF16, ZBTB7B, MGA, ESR2, FOXJ3, DUX4, TFDP3, STAT6, NR2F2, HAND2, STAT5A, MXD3, ZIM3, HOXA9, ZNF527, NR4A1, SREBF1, ETV3L, TLX3, ZNF623, ZNF559, ZNF444, NEUROD1, HMG20B, DLX3, HESX1, ZFP1, DACH2, ZNF727, GPBP1, LHX4, FOXD3, ZNF620, ZBTB8B, FEZF1, CREB1, ZNF358, ZGLP1, GTF2B, ZNF470, ZNF799, HIF1A, ZNF658, PRRX2, DMTF1, ZBTB32, ZNF716, ZNF226, ELF1, ZNF692, FIZ1, PLAGL2, ZNF696, NEUROG2, ETV5, OTX2, RELA, KLF10, ATF4, LIN54, FLI1, ZSCAN30, NFE2L2, GMEB2, ZNF552, DNTTIP1, ONECUT3, CHCHD3, MAX, MBD2, ELK1, ZNF853, TLX1, ZNF442, FOXD4L1, ZSCAN5A, PHF1, ZNF672, JUN, SCAND3, TSHZ1, GATA4, FIGLA, PRR12, ZNF256, ZNF665, SOX18, ZNF843, SCRT1, ZNF860, EN1, SAFB, ZFAT, ZNF165, DPF3, ZNF74, CXXC1, MSANTD4, ELK4, OLIG3, MYB, VDR, LEF1, TTF1, TBX22, KMT2A, GLIS1, ZBTB39, JRK, FOXD4L3, ZFHX4, CREB3L1, ZNF776, GATA5, HOXA11, SKOR1, SRF, ZNF414, SNAPC2, FOXQ1, HSF4, ZNF132, HSF2, SP3, ZNF480, CCDC17, ZNF587, CEBPE, ZNF512B, ZBTB8A, SETDB2, NFE2L1, SP140L, ZNF462, ZNF385D, SOX1, CREB3, PIN1, ZBTB10, TFAP2D, ZNF800, NR5A1, BARHL2, ZNF709, ZNF785, ZNF740, PHF21A, TFAP2E, BMAL2, MITF, LHX8, ZNF653, KLF11, MAFF, ZNF674, RREB1, ZNF354C, TPRX1, ZBTB11, FOXH1, ZFP69B, GABPA, ZNF316, TFDP2, ZBTB42, ZNF660, HSF1, ZNF28, ZNF705A, ZNF835, ZNF584, RBCK1, SOX12, ZNF706, ZNF12, ZNF418, FOXM1, SOX14, ZNF587B, SETBP1, ZNF233, ATOH7, ZNF510, ZNF417, ZNF821, ZNF575, E2F4, THAP2, ZNF845, EGR1, MYSM1, SPI1, ZNF664, TFEC, TSC22D1, RUNX2, ZBTB21, ZNF232, THAP4, MSGN1, PBX1, ZNF865, HMBOX1, SATB2, DLX6, MYT1L, ZNF805, HLX, ETV6, ZBTB3, DLX1, CXXC4, TEAD3, FOSL1, ZNF253, FOXB1, PHF20, HOXB9, POU2AF1, LMX1A, GLI1, ZNF883, POU2F3, FLYWCH1, YBX1, ZFP30, KLF7, THAP3, NR1I2, ZIC4, SHOX, TBR1, MLXIPL, MEIS1, ZBED11, NANOG, CXXC5, HMGA1, ZNF48, ZNF354B, ZNF708, PURG, FOXN4, ZNF214, ZNF786, CSRNP3, FOS, FOXS1, AHRR, BNC1, MTF2, NFX1, NCOA3, GRHL2, ZSCAN5C, ARHGAP35, MSANTD3, RFX6, ZNF84, ZNF239, ZNF736, NR1I3, NOBOX, ZNF502, SP9, GRHL3, HOXC8, RORB, ZFPM1, SALL2, ZNF345, ZNF766, BARHL1, ZNF639, EN2, ZNF92, SP2, LHX2, DR1, SOHLH1, ZNF703, ALX1, ATF5, INSM2, LCORL, ZSCAN22, ARID3B, BCL11B, HOXB5, THAP11, STAT1, POU6F2, ZNF793, NR2E3, IRX1, PEG3, ZBTB24, ZNF26, ZNF20, NR1D2, ZNF516, ZNF555, SMYD3, EGR2, TGIF2LX, ARID2, BCL6B, ZNF101, USF3, IKZF4, ZFP64, ZNF433, SCML4, ZNF90, ASCL1, POU4F1, VSX1, VAX1, MYCL, NCOA2, ZNF225, ZNF737, RUNX1, HIF3A, HOXB8, PTF1A, IKZF3, ZNF573, ZNF841, ZNF487, RBPJL, SAFB2, SLC2A4RG, CBX2, ZNF488, NFXL1, FOXE1, ZNF765, FOXJ2, HOXC5, MSX1, IRF8, ZNF266, NACC2, TCF12, PRDM13, ZNF747, ZNF581, REL, MEF2D, YBX3, BHLHE41, ZNF512, ISX, ZNF655, EBF2, ZNF621, AKAP8L, ZNF22, PKNOX2, ZNF750, ZNF230, ONECUT2, DMRTA2, ZBTB14, ZNF491, RAX, HOXB6, ZBTB7C, ZNF773, CGGBP1, CHAMP1, GLIS2, ZNF710, NFATC3, ZNF746, FOXD4L6, BCL11A, LHX6, ZNF594, ZNF831, ZNF586, ZNF77, FOXK2, ZNF200, TBPL1, ZNF667, DUXA, DMBX1, ZNF534, ZNF24, NFE2L3, OVOL2, FEV, TCF7L1, ZBTB20, ZNF619, PRDM1, ZNF107, TBX4, ZKSCAN2, HOXD3, HOXB7, ZBTB4, PROP1, RFX7, FOXP1, PBX3, ADNP2, CLOCK, ZNF197, HNF1B, ZSCAN10, ZNF114, HOXA5, FOXN2, ZSCAN32, HOXA2, ZNF337, ETV1, IRF2, TCF23, ZNF98, DMRTA1, ZBTB47, NR3C2, SPIC, ATF2, ZNF560, EGR3, THAP10, HBP1, CDX2, NFIB, ZNF609, FOXP2, NFATC4, ZNF211, RFX1, FOXP4, ZNF224, ZNF85, ZFPM2, GCM2, MECOM, IRF1, TET3, MYBL1, CEBPA, YY1, ZNF777, ZNF174, E2F5, TCF15, MYRF, ZNF721, ASCL4, TBX2, MESP2, ZSCAN16, ZNF528, LHX5, SP8, CC2D1A, FOXA3, RFX8, SKIL, SOX30, BSX, HOXC10, ZNF524, ZNF7, ZNF331, MYRFL, ZNF599, POU4F3, PURA, NRF1, HOXC13, ETS1, ZNF121, ZNF445, ZNF880, ZNF83, TSHZ2, YBX2, EMX1, ZSCAN1, KLF17, ZBTB44, FOXO3, SRCAP, MYCN, ZXDA, ZNF367, ZNF585A, RBPJ, TFCP2, ZNF652, ZBTB16, EGR4, ELF2, ZNF497, POU1F1, CAMTA2, ZKSCAN1, TBX21, IRX2, ZNF780B, ZNF485, ZNF770, ZNF697, ESR1, ZSCAN21, ZBTB6, TLX2, ZNF711, ZNF517, STAT4, ZNF324, IRX6, WT1, SOX9, ZNF852, MBD6, ZNF404, ZNF846, LBX2, ZBTB26, ETV2, ZNF624, BARX1, SCMH1, CBLL2, ZNF76, ZBTB22, NFIC, ZNF296, ZNF37A, MYT1, ESRRB, MXI1, ZNF276, ANHX, ZNF792, THYN1, MSX2, HELT, POU5F1, ZNF124, IKZF5, ZNF385C, KIN, ZNF281, ALX3, ETV4, ZNF506, FOXO6, ZNF577, ATOH1, YY2, ZNF749, ZNF17, ZNF649, ELK3, RFX4, STAT5B, ZNF23, HOXC12, ZNF705G, ZNF385B, ZNF608, E2F1, IRF3, EBF1, SOX2, ETS2, HOXB13, ATMIN, ZNF763, SP110, DRGX, RXRB, HSFY1, IKZF1, DACH1, ZNF592, ZNF836, ZNF195, CTCFL, ONECUT1, ZNF234, HOXB1, HOXA4, MAFG, FOXC2, ZNF292, ZNF486, CREB5, ZNF611, ZBTB41, CREB3L3, ZNF471, KLF4, ZNF441, EVX2, ZNF429, ZNF229, THAP7, ZNF578, AIRE, NANOGP8, GATA1, NAIF1, E2F6, SNAPC5, HOXC11, DNMT1, SIX1, ZNF426, ZNF354A, CDX1, SP140, ZNF718, GSC, ZNF813, FOXC1, EBF3, ZNF180, ZSCAN20, ZNF134, ZNF605, NR6A1, DBX2, IKZF2, UBP1, ZNF613, ZNF136, TWIST1, BRF2, SOX21, NCOA1, ZNF34, ZKSCAN5, HES5, ZNF891, ZNF549, ZNF320, DZIP1, ZBTB25, ZMAT4, ZNF407, CREM, ZKSCAN3, TFAP4, FOXD1, HOXA13, PAX3, TFEB, ZNF420, IRX3, ZNF630, FOXD4, KAT7, ZNF850, ZFP28, CIC, ZNF235, RLF, MEIS2, NANOGNB, ZNF616, ZNF415, ZNF595, CENPT, ZNF366, THAP8, TCF3, MSANTD1, CTCF, PLSCR1, E2F2, ZNF548, BHLHE22, PDX1, ZBTB45, MBD1, SNAPC4, ZNF782, ZNF596, ZMAT1, ZNF461, ZNF419, EMX2, HINFP, FOXN3, ZNF454, MIXL1, HES4, ZBED1, ZBED6, ZNF280D, NPAS1, SOX8, ZNF641, ZNF683, ZNF628, ZNF302, MYF5, SIX2, MEF2B, HOXD12, JUND, TFCP2L1, RFX3, ZNF479, PITX2, ASCL2, SALL4, ZNF33A, ZNF521, SP7, VSX2, MBD4, ZNF646, HOMEZ, TP53, HOXB4, ZBED5, ZNF2, GPBP1L1, ZNF227, ZNF687, MEOX1, SP1, HSFY2, TCF20, ZNF350, KDM5B, ZNF57, ZNF606, MYNN, KLF2, NPAS3, ZBTB38, ZNF311, ZNF365, ZNF425, PPARA, ZNF143, ZIM2, RXRA, NR0B1, GLIS3, ELF5, ATF1, ZNF493, SALL3, USF2, ZFP42, SIM1, SKOR2, ZNF213, THAP5, TIGD1, ZNF540, VEZF1, ARX, AHCTF1, ZNF532, PREB, SMAD9, MBNL2, RHOXF2, KLF8, ZNF254, FOXJ1, PLAG1, ZNF264, IRF9, HMX2, ZFP3, ZNF583, ARGFX, ZNF670, ZNF644, ZBTB35, ZNF729, MYBL2, ZFP62, ZBTB37, TBX10, ZNF438, FOXD4L4, PRDM4, TFAP2C, ASH1L, ETV3, TBX15, ZNF503, ZNF205, ZNF283, MAF, ZBTB48, ZNF248, ZNF681, ASCL5, ZNF654, TEAD2, ZBTB18, NPAS4, LHX1, ZBTB7A, MAFK, NR3C1, NFKB1, ZNF133, KDM2B, CPXCR1, ZFY, SOHLH2, ARID5B, FOXF1, ZNF808, ZNF627, ZNF280A, DLX5, HOXA6, GRHL1, SOX17, ZNF251, SMAD4, ZNF274, TBX6, ZNF460, RFX5, ZNF784, ZNF383, RFX2, ZNF432, PROX2, POU2F2, BHLHE23, TBX18, ZNF146, L3MBTL1, HIVEP1, ZSCAN5B, BARX2, ZNF439, TERF2, GTF3A, ZNF219, BATF, ZNF189, ZNF408, RBSN, GATA2, ZIK1, EBF4, ZNF286A, ZNF761, ZNF14, TBX5, ZBTB46, HOXD4, ZKSCAN4, ZNF705B, SPDEF, MYOG, OVOL1, CSRNP2, NKRF, GATAD2A, ZNF347, ZNF273, THAP1, HSF5, FERD3L, ZNF430, ZNF551, CSRNP1, ZNF677, GATA6, ZIC3, HNF1A, FEZF2, ZNF671, NR1H4, FOXK1, ZNF268, SEBOX, NR2F6, TIGD5, GLI4, ZFP91, ARID3C, HES3, CEBPB, MTERF4, FOXI2, FOXR2, TMF1, ZNF341, ZNF682, RAX2, GBX2, NPAS2, PRRX1, ZBTB9, SRY, TET2, TCF7L2, POU5F1B, AR, ZNF675, GBX1, PAX5, HOXD1, KLF14, AKNA, ZNF626, SOX3, ZNF285, ZNF467, ZNF827, ZNF175, SPEN, ZNF280C, ZNF714, PRDM12, DLX2, TIGD6, OVOL3, ZNF676, ZNF474, ZNF518B, ZNF112, SOX6, PRDM5, ZBED2, PRDM14, FOXR1, ZNF45, ZNF343, LHX9, ZNF550, OLIG2, ZFX, SOX13, ZNF282, E2F8, TAL2, ZNF436, ZNF700, PITX3, EPAS1, TEF, NR2F1, ZNF322, SP6, PITX1, ZNF888, MECP2, ZNF518A, ZNF837, ZNF525, ZNF25, ZNF469, RBAK, THAP12, DMRTC2, TRERF1, ZNF468, PRMT3, NME2, ZXDB, BHLHA15, ZNF117, ZKSCAN8, RARB, ZBTB49, ZNF32, SPZ1, ZNF333, ZNF574, SP100, ZNF317, HOXB2, CREBL2, SOX11, ZNF483, ZEB1, ZNF615, ZNF778, GLYR1, ZNF8, ZNF394, GTF2I, TBPL2, ARNT, TBX1, PAX1, SNAI1, USF1, ZSCAN4, TIGD4, TAL1, CEBPD, SREBF2, ZIC5, PAX7, RORA, ZNF396, ZNF100, ZNF416, NEUROG1, ZNF614, BAZ2A, ZNF704, BATF3, ZNF43, ZNF260, IRF7, ZNF423, FBXL19, TOPORS, HNF4A, MTERF2, PRDM9, TERB1, MXD4, POU3F3, KLF5, SATB1, ARID3A, FOXA2, FOXB2, OLIG1, ZBTB5, ZNF184, ZFP92, ZNF816, ZFHX3, POU4F2, ZNF177, ZSCAN23, ZNF823, HMG20A, MXD1, PA2G4, KMT2B, ZNF705D, REST, EOMES, MEIS3, CEBPG, TP73, HIC2, ZNF844, ZNF598, ZNF326, ZNF35, DPF1, ANKZF1, KLF6, ZNF492, POGK, ZNF530, RHOXF1, MNT, ZNF567, HOXA7, JRKL, DEAF1, DMRT1, HSFX1, ZNF18, IRF6, ZNF223, SOX15, ZBTB40, SCX, CDC5L, ZNF140, KLF15, ZSCAN9, DMRT3, MBD3, ZSCAN29, ZNF79, ZNF775, PRDM15, NFYB, ZNF99, STAT2, PHOX2B, ZNF829, ZNF684, ZNF319, ZNF717, ZNF565, DPRX, ZNF385A, XPA, ZNF566, ISL2, TCF4, TCF21, ZNF446, LTF, CEBPZ, RARG, PKNOX1, FOXE3, XBP1, NR2C2, ZNF669, PRDM16, ZBTB2, RXRG, FOSB, BACH1, SGSM2, NEUROG3, SIX4, HEY2, ZNF771, HHEX, ZNF154, ZNF30, HOXC9, ZUP1, NFAT5, ZBED3, RELB, SHOX2, ZNF160, ZNF582, NFYA, HOXB3, ZNF75A, ZNF554, ZKSCAN7, HOXD10, JDP2, GSX1, ZNF181, FAM170A, LYL1, REXO4, RAG1, ZC3H8, ZNF735, CENPX, ZXDC, ZNF318, SON, ZSCAN25, ZNF790, LHX3, NFKB2, PURB, ZNF507, SOX4, FOSL2, PHOX2A, ZGPAT, ZNF569, MLX, ZNF576, ZBTB17, MAZ, DLX4, HMGN3, DBP, THRA, WIZ, ZNF304, ZNF346, NFE2, HOXD8, ZNF329, GMEB1, ZFP37, SCRT2, PGR, ATF6B, ZSCAN12, DBX1, ZNF222, ST18, TSHZ3, AHR, ZNF774, ETV7, ZNF580, NFATC1, L3MBTL3, ZNF707, ZNF410, ATF7, ZNF787, ZNF878, SIX6, PPARG, ZNF500, ZEB2, KLF12, TIGD3, TBP, RUNX3, KCMF1, ZFP69, CUX2, OSR1, ZFP82, THAP6, PRDM8, NR1H2, MSC, POU3F1, IRF4, ZNF561, FOXF2, ELF4, ZHX2, ZNF148, ZNF275, ZNF335, ATOH8, FOXL1, GTF2IRD2, CASZ1, TGIF2, ZNF66, HIVEP2, DRAP1, ZNF80, ZNF10, ZNF679, RHOXF2B, ZNF732, ASCL3, ZNF597, BNC2, ZNF678, ZNF449, ZNF141, NRL, AHDC1, ZSCAN31, IRF5, TBX3, ERG, NR1D1, ZNF563, ZNF3, ZNF135, ZNF250, SP4, FOXO1, EEA1, SP5, NFIA, HAND1, ZNF556, ZNF768, MYF6, ZNF208, ZNF398, ZNF157, ZNF764, NFYC, HDX, ZNF81, ZNF212, KLF9, ZFP90, ZNF572, KLF16, ZNF570, TEAD4, FOXL2, MEF2C, NR4A3, MEOX2, TFAP2A, ZNF579, ZNF589, ZNF600, ZNF91, LEUTX, ZNF384, TP63, MESP1, ZNF300, TRPS1, SNAI3, ZBED4, ZNF879, HES7, ZNF41, ZNF610, POU3F2, SETDB1, BBX, ARNT2, BCL6, PAX4, SOX10, CARF, INSM1, CREB3L4, GTF2IRD1, MYC, ELF3, ZNF236, ZNF571, KLF1, ISL1, ZNF536, HES6, HOXD11, ZFP41, HES2, NEUROD6, POU2F1, ZNF713, ZNF724, STAT3, ZNF69, E4F1, HMX3, ZFP14, LIN28A, ALX4, TFDP1, REPIN1, ZNF397, ZNF501, PRDM10, NFIX, DDIT3, PATZ1, ATF3, ZNF221, ZNF395, NHLH1, BHLHE40, ZNF730, ZNF791, AKAP8, NFIL3, ZNF217, MZF1, ZNF699, ZBTB34, PAX2, ADNP, HOXA10, FOXD4L5, SPIB, ZNF772, THRB, TEAD1, ZNF814, ZNF484, ZNF391, TFE3, HOXD13, JAZF1, ZNF547, TCF24, HOXD9, ZNF70, OTP, ZNF618, ZNF75D, ZNF207, ZHX1, CENPB, ZNF277, ZNF662, PRDM6, ZNF215, ZNF202, NEUROD4, ZNF280B, UNCX, ZNF526, FOXN1, ZNF382, MTERF1, EVX1, SIM2, FOXO4, HMX1, DMRT2, HEYL, NOTO, ZBTB33, TBX19, PLAGL1, LIN28B, ZNF625, HLF, FOXI3, LMX1B, ZNF695, SMAD3, ZNF544, ZNF263, ZIC2, ZNF362, HOXC6, ZIC1, ZZZ3, ZNF701, ARID5A, GSX2, ZNF726, BHLHA9, GLMP, MTERF3, VAX2, AEBP1, SMAD1, PPARD, NR5A2, ZNF558, ZNF830, BACH2, MTF1, NR4A2, ESRRA, ZNF875, SALL1, KCNIP3, HMGA2, CAMTA1, ZFHX2, ZNF529, ZFP57, GZF1, ATF6, LCOR, ZNF728, ZNF19, ZNF629, ZNF648, MLXIP, FOXP3, ZNF334, SKI, ZNF138, IRX4, PAX9, KLF3, ZNF541, OTX1, MYOD1, POU5F2, GFI1, PCGF2, PCGF6, ZNF568, GCM1, ZNF514, VENTX, HSFX2, ZNF257, ZNF585B, ZNF33B, ZNF431, DOT1L, ZNF546, TBXT, PAX6, CUX1, ZNF688, FOXD2, ZSCAN26, HES1, TIGD2, GSC2, HIVEP3, ZNF607, EHF, SOX7
